Gene lists read by software from the paper's tables and supplementary files (Rummagene). Names were converted to human gene symbols, whatever the organism studied; row order is not kept.

Genes (8): C4A CYRIB CD2 C3 C5 CD1A C2 CD6
Column: mmc1.docx-0-Level_of_injury
Caption: Supplementary data 1

Paper: PMC7453139
